Paper: PMC5607251
Gene lists read by software from the paper's tables and supplementary files (Rummagene). Names were converted to human gene symbols, whatever the organism studied; row order is not kept.

Column: 41598_2017_12344_MOESM2_ESM.xls-Summary-Supplementary_Table_S1_List_of_human_and_mouse_genes_having_RORa2_response_element_on_the_promoters; 41598_2017_12344_MOESM2_ESM.xls-Human-Gene_Symbol
Caption: the common genes harboring RORα2E from the both species (Fig. 3A,B and Supplementary Table **S1**)  Supplementary Table S1
Genes (190): PLPP5, TMEM167B, DXO, PLCL2, OVOL1, PSAPL1, POM121C, VIPAS39, OPRPN, CD69, NTMT2, OGFRL1, MAN2B1, RETREG1, CNTN5, LCE1D, PCDHGC3, CDC42BPA, SPATA33, DBP, CRTC2, DECR1, OR2L2, AGBL1, XG, OR2L8, ZDHHC21, ZNF382, OR1L3, RASGRP3, CCNA2, SNW1, UEVLD, SCG2, PCF11, SLFNL1, PDE5A, KRTAP20-2, CYP4Z1, PHACTR4, TRIM6-TRIM34, ATP6V0A2, TDO2, MMP10, MRPL49, OR2L5, MOCS2, PCDHGA11, INHBE, PCDHB12, COX17, NARS2, MARCHF10, S100A4, PKP3, MGA, LCE1E, FCAR, MYH15, SOWAHB, IDH3A, FAM217B, CDC123, SOX17, GKN1, BBS12, ZNF564, OXCT2, SEL1L3, MSI2, PLPPR4, AGR2, LIPK, ZNF292, RASSF4, PSD3, TOM1, TRIM25, CBR4, MSMO1, UBR4, PLA2R1, TSLIG1, NMT2, CRIPT, TCEAL6, DYNC2I2, CTNND1, COL6A6, MBTD1, HSF5, HADHA, SELE, TRIM6, PTGES3, IFNA13, SOCS2, RAB40A, ZNF620, GRAMD1B, ABHD17A, SULT1E1, ABL1, OR2T27, HRH1, PFKFB3, RYR1, OXA1L, NAT14, GALT, COG5, FSBP, DUSP29, EIF3F, OR2L3, CCDC134, POGLUT1, MUC3A, WDHD1, OPRM1, SUPT20HL1, RBBP4, ANKS4B, SCOC, SHPK, ZNF20, CHL1, SULF1, PDE7A, IQCF3, NELL2, OR1J1, BTBD3, UGT2A2, RD3L, DCN, LEO1, HDAC8, GNAT3, TRIM36, ULK3, OR10J5, HDAC9, GABRB1, FAU, SUPT20HL2, OTOR, OR8K1, USP9Y, IGDCC4, TARS2, OPN5, NAGK, MYH13, SIGLEC11, ENDOU, ERCC6, NRL, KDM3B, GRM7, DUS4L, WDR83, C1QTNF3, SPG7, ZNF839, CRYGD, RPL37A, DBI, ZNF763, REST, GCM2, SEMA3D, CLEC2B, ACIN1, ZNF563, LRRC43, ZNF69, TMPRSS3, TAFA1, ADNP, NPAS2, HMCN1, IRGM, RNASEK, CHMP1A, TMEM185A, EFR3A, UBE2K, POGLUT3, SLC2A2

Column: 41598_2017_12344_MOESM2_ESM.xls-Mouse-Gene_Symbol
Caption: the common genes harboring RORα2E from the both species (Fig. 3A,B and Supplementary Table **S1**)  Supplementary Table S1
Genes (182): TAB3, RPS14, LRRC61, GBX2, ABHD17A, MSI2, RABGGTB, SACK1B, SLC18A2, GPR161, SLC27A5, PRKDC, TDRP, DBP, EIF3A, BUB1B, KRT72, GABRA5, TCEAL9, FGD4, REG3G, CYP2U1, PLB1, IFNA16, NDUFA12, SOWAHB, HINFP, HSF5, KNOP1, DLG5, BCL7C, USP26, COPS9, ARMC5, PLN, EMG1, RWDD3, DCAF10, DOCK2, PARP11, IL24, CAMKK2, ELOF1, DRD3, PLD1, H2BC14, DTHD1, HSD17B7, DUSP21, RPS6, PIH1D2, ATXN2L, MRPS17, USP36, BCDIN3D, SLC22A2, CD40LG, MTFP1, CST6, GPX5, FSCB, KIF5B, SUV39H1, PPP4C, CHCHD5, TAC1, MYCN, CDH7, LIPH, DCSTAMP, RYR1, CCL17, AIM2, FITM1, TXNL4A, LDLRAD4, RPF2, PASK, SERF1A, PCDHGA11, TMEM243, NEUROD6, DARS1, OGDHL, SOCS2, RGS22, RASGRP2, DNAJC6, PTPRCAP, LRRC58, SEC24C, LEO1, AHCTF1, ANKLE1, TEX22, ITPRIPL2, GAS2, SNRPB2, QSOX2, SLC39A6, PPP2R2A, ZSCAN10, MPG, ALDH3A1, ASB5, PSMA1, TMC1, IQCH, MTCH2, TMEM216, RGS4, PRR13, MTMR11, TENT2, BMAL1, SLC2A9, REXO2, EXOSC9, ZRANB1, MYL12B, NSG2, CDS2, CDK17, PPP2CA, CFI, CD69, DMAC1, DPYSL2, HDAC9, KRTAP19-5, KBTBD8, SYTL5, EEF1AKMT1, MPRIP, TUBB2A, STOM, RPTN, DNAJB4, S100A4, CDKL3, TAFA1, ARF6, CRYGD, PDE3B, GBP5, PROCR, NCK1, NMU, SEC24A, MARF1, KLHL6, CTH, SETD1B, FOXJ3, NRL, BCL2L1, TAF10, HASPIN, MTARC2, GALNTL5, UCK2, TIMELESS, FSBP, PDGFRL, KLHL8, PDZK1IP1, OTUD7A, IL25, SLN, NPAS2, CTNND1, TESPA1, AMPD1, CWF19L1, IL23R, ARFGAP2, NELL2, CPED1, ASPNAT, GGH, INCENP, FBXO15
